Paper: PMC13734234
Gene lists read by software from the paper's tables and supplementary files (Rummagene). Names were converted to human gene symbols, whatever the organism studied; row order is not kept.

Column: v1.xml-Table_1-Human_Gene
Genes (13): TMX2 GPM6A NGEF RPL13 SNAP91 YWHAE PTK2B ATP2A2 GRIN2A EGR1 GABBR2 ZNF365 NRGN

Column: v1.xml-Table_1-Human_Ensembl_ID
Genes (13): NRGN NGEF PTK2B ZNF365 RPL13 YWHAE TMX2 ATP2A2 GABBR2 NEGR1 SNAP91 GRIN2A GPM6A
